Paper: PMC11965592
Source: Rummagene, which extracts columns of genes from supplementary tables. Genes are given as human symbols even where the study used another organism, and not in the table's order.

Column: Table1.docx-2-mRNA
Genes (6): SEMA7A NEDD4 THBS1 PLTP RNASEL TAPBP

Column: Table4.xlsx-FL_vs_FH_diff_mRNA_exp_filtere-ID
Genes (1995): LGI2 TNC RNF10 CLIC3 DEF6 MUC5AC VCAN CHST10 BBOF1 ZNF559 SMCHD1 TMED8 LENG8 POLR2B VRK2 PLEKHM2 MTHFD1L PHACTR2 FAM89A CPM NR3C2 CMAS EPCAM SHPK CSNK1G3 FAM78A NCALD CALCOCO2 KIAA0408 TENT5C ERBB2 MACROH2A1 CXCL1 SNTN XCR1 CDO1 LRRC8D TMEM47 IL6 KRT18 CCL19 MFAP5 FAM81B NBEA DNASE2 NUP88 ZNF664 MAFF LYZ ACAP2 ACE ANKRD52 CDKN2B RAB11FIP1 CNN3 AEBP1 GNAI2 PPFIA1 FPR1 RHOB PRMT5 CXADR PPM1L PCDH1 FPR2 NICN1 XRCC6 STAG2 NOVA2 SGPP2 ICAM1 MITD1 ZBTB40 IFT52 C1QTNF7 ANXA8 HERPUD1 PGAP3 PCDHGA5 FKBP5 IGSF6 MNS1 TMEM181 IL17RA PEG10 HLA-G SLC39A10 RAB30 ROBO1 GPNMB ALDH1A2 SLC15A3 TNFSF13B TMCO1 G3BP1 MYCL CCL17 KHDRBS1 VAC14 SELENOF ZFHX3 TKT SFTPC TLE2 FER SRP9 ROR2 IPMK BNIP2 TXLNG HCLS1 TENT5A FIS1 CTDP1 FILIP1 EIF2B1 ID4 SEC22C MYO1C MLLT6 PAPOLA INKA2 MMP10 PROK2 H1-5 SOSTDC1 CYB561 ECM2 C1QC CDC42EP2 TRAF7 PLD3 MSC FARS2 RFC1 LEPR AMIGO3 USP25 MAPRE2 GPX7 GPD1 ITGA3 LRRN3 CTNNA1 CD5 EPS8L2 IP6K1 DENND4C MAPKAPK5 ZNFX1 ATG3 SNX20 ZNF581 H2BC9 REP15 DSP NPIPA5 RPS4Y1 RBM17 CCL2 TGFB2 ADRB1 ATP5F1C SMAD5 EIF3B ELK1 IGBP1 RAPGEF3 HLA-A FPR3 C3orf52 TMEM176B EOGT PRXL2A RPS24 ADPGK PTP4A3 HSD11B1 EEF1A1 TEX264 KAT6B RAB20 ATF5 LRP6 SLC37A2 ABLIM2 ZNF549 RPL34 MISP RPS6KA1 ALDH1A3 RPL7L1 TIMP3 SLC25A11 GCFC2 CYTIP PMEPA1 SWAP70 PLEKHB1 MDN1 PLA2G4F CD93 GJC1 TMT1A H3C12 ENOPH1 IER3 KCNMB4 FDCSP GATA2 GZMB PILRA IGFBP6 BRPF1 PON2 NRG1 PDXDC1 NDUFS7 SCIMP CYBA HLA-DPA1 ZSCAN30 IL32 PCDHGB6 ORAI3 PPP5C AIF1L CCDC50 MT1G SPRED2 ANXA8L1 CFLAR RPL8 IFT25 MATR3 NPC2 KRAS AASS PCDHGA6 NDUFA9 DNAJB5 ARID1A TSPAN8 CAPN7 EZR COL12A1 SPATS2L ADORA2A PDXK PHOSPHO1 PAFAH2 ARAP1 IDO1 LAT DDAH1 IRAK1 DLL4 USP38 FLRT3 SHC1 MAOA HERC6 MMP7 ATF7 PLLP BRCC3 CSNK2A1 DIP2A UBE2D3 ABCG2 VPS37B CERCAM RPL27 MAT2B STEAP4 FMO5 CCL3L1 SLC9D1 ZNF317 LIPH SH2D4A SAMD5 MBD2 OSBPL9 CAVIN1 SYDE2 CHST15 SLC25A25 OSGIN2 SERTAD4 SCRN3 PCDHGB2 RCOR1 STARD8 MXI1 CYP1B1 FAM167A FXYD1 MRPS35 MMP14 BCL2L1 NCKAP1 LILRB2 FRAS1 CXCL14 LRRC4 ANPEP MAP1LC3B CABLES1 SCFD2 CAV2 PRPSAP2 DEPP1 PABPC1 CHIT1 MFAP2 ARHGEF26 PSMD4 SERPINA3 PRDX4 LYVE1 ZNF469 MMRN2 EAF2 MCM2 H2AC12 CD68 INMT TSEN34 ASPA TMEM163 EML2 CAPZB CRELD2 PLAU PCMT1 FAM162B SDC1 GRAMD2A VPS28 KLHL5 P2RX4 GFOD1 NQO2 MED14 NFX1 HLA-C HSPA1B COL3A1 MFSD6 BMP6 ANXA1 EMP1 ATOX1 IL2RB SH3GLB1 STAM UBE2G2 NES LIMK1 COL15A1 KCNK3 LARP6 PSMD13 FUS CDH3 C11orf96 KITLG TAX1BP1 SNCA H4C13 HK3 TRIM28 COL1A1 C1QB CCBE1 INTS1 IFT81 EML1 ZC3H11A CCNG2 ST14 ARL11 RPL23A CD44 TNFRSF12A SLC1A4 PSEN1 IDE CA12 SERPINB3 MYOZ1 SLAMF1 GKN2 CX3CL1 YAP1 GPR17 LIMCH1 WDR5 ATG4A HLA-DQB1 CLIP1 LTBP1 CNOT6 MAP7D1 SLC7A11 AP4E1 LRPAP1 TTC3 TTLL4 TREM2 C5AR1 ARK2N ATP8B2 MT2A HGF RNF146 MEST SLC29A1 ITM2A NINJ2 PRICKLE2 SELENOH LRRC8A INPPL1 WNT9A FGFRL1 JUN FAM177A1 DUOX1 ETAA1 H2AC16 CH25H POPDC1 PTX3 FABP4 FCGR2A MINDY2 RCN3 COX6C PTPRB RTN1 CXCL13 TPM2 IRS1 CEBPA AK9 GBP1 FRAT1 IL1B TIMM23 CPB2 BUD31 PTGS2 VSIG10 CDK14 GIMAP6 DES ARHGAP18 SNN SAFB2 S1PR1 PARP10 FAR2 KAT7 AADAC PTPRS C11orf58 SECTM1 EIF2B2 CHP1 PDGFA NTM HLA-DMB HSPB3 STAT5B PLAUR CDKN1C SNAP23 SYNGR2 SYNPO NXF1 VCL C6 SNX8 KCNE3 KIAA1586 RCSD1 SUDS3 SH3BGRL2 C4orf33 GIGYF2 CXCL2 ATIC H2BC14 EVPL IFI30 ANKS6 GNB2 NCEH1 SESTD1 PPL SMAD9 SLC2A10 PSPC1 MAPK1 LCA5 AHI1 PGM5 KDR ZFYVE9 NRIP3 SEC23B LARS2 ZNF827 CRISPLD1 CYBC1 SHMT2 USP33 ADCK1 ATAD1 CFAP126 BPIFB1 HASPIN SOX17 KLF5 SLC22A23 ARID5B HILPDA CBX6 MYADM NKD1 GOLGA5 RBPMS FEZ1 APBB1IP PDE5A FZD8 HDGF CBX7 WDR81 CPXM2 ABCF1 NXF3 TLR4 PARD6B NDST1 AGER ANKRD1 C19orf33 CLDN7 NXPH3 TTC19 ENOSF1 NDEL1 RAPGEF5 PDE8B NUP210 GCLM EPB41L4A OLFML2A OAS3 CCN5 POLDIP3 ACADSB CPXM1 TAPBP SERTAD1 JDP2 DENND4A CTDNEP1 CEP20 PHLDA1 TTC28 TIMELESS B4GALT3 PRSS12 CGNL1 SSC5D ORC2 FKBP3 CDYL2 PBOV1 ZBTB14 NPL GASK1B MAFB PLAC9 SNX24 ACACB LRRFIP2 PADI2 BTC LIN7A PRRC2A FHL3 ARHGAP32 TPM4 BCL7B TNFRSF4 MYOF CDKL1 MCM3 ACIN1 NSUN4 GGTLC1 SERPINH1 MBOAT7 IGLL5 CLSTN1 FILIP1L BTLA S100A9 GPC3 FAM20C XBP1 TMEM119 USP43 MAP4 OR5P2 SRSF5 TMEM74B SGCA EGR1 CD8B LIMA1 DERL1 SIRPB1 UCHL3 STARD10 ZNF417 MXRA5 EHD2 FUOM GPA33 LRRFIP1 PPIL4 PCDH9 CD276 VIPR1 STAT6 DEDD RTKN2 CLCN4 ABCB1 P3H3 NLRC3 THRA RND3 AMOT STX6 MAFK SLC2A12 PHKB S100B EMC6 ASH2L STAT1 SIRPA MUC15 IL4I1 RAMP2 CDC27 NOAZFP HBA1 PPBP SLC4A2 GJA9 RAMP3 SUPT5H TGM2 VOPP1 SLAMF7 KCTD20 HSPA6 KDM6B DNAJB1 EYA3 CD69 TYROBP DEFA1 CLNS1A ATRAID PALM2AKAP2 CD2BP2 NECAP2 COL5A1 TDO2 RPL26 SPAAR ATP6AP2 FAM120A TULP4 MGAT1 TBCB STEAP2 ATP5MC1 ISLR RGS5 PIP5K1B TBC1D14 SHISA3 LTF GPM6B FOXQ1 ERAP2 PTPN6 ADRA1B KLF4 USP35 SUB1 SOS1 PIM2 MOXD1 COPB1 IRGQ MGST2 CFTR NINJ1 HOPX TMBIM4 TCEA1 SIGMAR1 SNX10 SOD2 PLCE1 PLA2G2A VPS13C ABL2 H2BC3 PET100 TMEM100 PSME2 PISD PHLDB2 GOSR1 ELF3 KLHDC3 CD74 GYG1 SHROOM2 DRAP1 PCDHGA7 COG7 TRAPPC10 EMCN SCN4B CDH5 RPS14 NDFIP2 CCR5 NCBP1 MCM9 CYB5D1 MYO1F SLC6A4 ARHGAP25 SCGB1A1 MSR1 TMEM132A HNRNPU RPS27 PIBF1 BCHE MAP3K6 GNAZ APOL1 PLA2G2D FARSA TMEM102 SLCO3A1 CCR7 CUL2 TNFRSF6B MME FDPS KDELR3 RPL28 ECE1 EIF3C CENPF YTHDC1 LRCH2 ANP32E SPSB1 FBLN2 FBLN5 CDC73 TANC1 PRORP TBC1D19 GDF10 DOK6 KCNJ1 HHIP RNF214 RBM42 HSPB8 PFKM CFAP97 FNBP1L ART4 APOL4 AJUBA PEA15 CALM2 CFD MON2 BLTP3B FBRS F11 HYI TMED7 NNT PTPRJ RIN2 TEF ALAD RAVER2 RPS20 DIXDC1 PFDN1 TNFAIP3 HBEGF SMPD2 SEMA3G RIPK2 PIM1 CCDC167 C12orf57 PSMA6 PI3 MTCL2 CLTC PCF11 SNX2 AGAP1 SULT2B1 TMBIM6 SPECC1L TMEM88 SFRP4 THBS1 ATP8B1 LPCAT3 CFB MZT2A BTF3L4 AP2S1 TNFRSF19 FAF2 CNP SOCS3 PIP CAPRIN1 OTUD1 CD34 PMP22 ITGAM NSD3 ABHD6 MAP1LC3C EPAS1 PITPNB ANAPC1 SEC11A KCNS3 USP20 MAN2B1 RBL2 EXOC7 P2RY8 SHROOM4 IMPDH2 AGBL5 MARK3 HOMER1 MAX MYL6 TMEM39A BASP1 LGALSL EDC3 HEYL DYNLT1 MAOB RBMS3 SH3D19 CD99 CHML SLC35B1 RAB11FIP2 H2AC13 CLSTN3 CYTH1 RSF1 MREG GPC6 MT1E IRF3 ID1 TBC1D8 EEF1D OSMR NREP EDIL3 PCDHB10 ADAP2 FZD4 ITGA1 CNN2 FCF1 MEFV UBA52 EXTL3 UQCRB NPNT LRSAM1 ZNF410 CPED1 ZNF586 SFRP2 TRIB1 GHR NNMT MSMB ADD1 HACD1 UGP2 SASH1 PCYOX1 CFL2 GNG11 SKI C6orf89 ITGBL1 SCUBE1 PTPRM TMEM204 MRPS26 PLCXD3 CCL4L1 CCL5 SLC2A1 FCGRT PGRMC1 DRC9 SLC25A51 SMAD6 RDH10 C5 LMBRD2 CSRP2 IGSF10 SEMA4D MATN3 LRG1 CRABP2 WDR35 MEF2A AP1S2 LATS1 HP SERPINB1 RHOBTB1 RPL36A-HNRNPH2 DOK4 DAAM2 EVI2A OCLN PTER DCUN1D1 GADD45B EPHX1 WASHC4 H3C4 COX4I1 PNPT1 SLC29A3 IFT57 IFT74 NRP1 CCDC97 TTYH3 ISCU CLDN24 CLPP ZNF331 SFTPA2 SP4 GCNT2 SUCNR1 CPNE2 GNAS CLIC5 SLC3A2 CIRBP ADGRE3 GSDME CCDC102B RPS10 UBE2E2 TAPBPL CARD11 CD81 TMEM68 PTPN21 PRKAA2 BMPR2 NUDT9 PLEKHJ1 ADPRH TLE5 ANO6 H4C16 CES1 KLF3 DYNC1LI2 TBX3 CSF2RB MAPK3 RNF180 CXCR1 F8 SPARC ZNF264 PSMB9 CFP SPIRE1 CXCR4 NAPA ELOA PDLIM5 JUNB ITPRIP COX7A2 GMDS CADM1 PLAAT3 TNIP1 EIF5B FAM228B WFDC1 POSTN TPT1 PSMA4 CP STX17 SAMD12 TAOK1 NPLOC4 TLR9 CD226 TRAK2 SLC47A1 SEC14L4 ACOT13 PIEZO1 ATP6V0C ANAPC15 GANC SEMA6A SELENOT DBNL CD209 ECHDC1 PALS1 H2AC17 MCM6 CIITA PELP1 PRICKLE1 PVR EBF2 TMOD1 PCOLCE2 C5orf24 IRF2 ADRA2A NACA RAB34 FBLN1 DENND3 IFIT2 BTG2 SPA17 EZH1 LRRN4 S100A13 THBD CKAP2 EFNA1 COXFA4L3 ABR H2BC17 TRIM27 PRKAA1 QPCT KLHL8 JCAD ABCA3 ATP1A1 GM2A FGFR1OP2 PREPL AAMDC ETS2 CYRIB CD84 TSPO GSDMD TRNP1 IL10RA ITM2C PSMD6 CX3CR1 BICD2 ARID3B ITPA SEC14L1 TBX2 HMCES H3C3 RAB40A CNKSR3 SELENBP1 ASS1 CST6 SULF2 CITED2 ESM1 SCN7A DCTN2 STEAP1 FBXL7 TUBA1C FCGR1A SPRY4 AMOTL2 PHRF1 APEX2 EGFL7 FHL1 YARS2 TOP1 CTSB SAMD8 TREM1 LSP1 EEF2K SULF1 EEF1B2 SCPEP1 TSPAN3 SCARA3 WLS EBAG9 MRPL35 NRROS EIF2A PPP3CA RHOC SIPA1L3 CORO1C LZTFL1 HYCC1 CCND3 SYK DUSP5 CD48 APOC1 STC1 E2F3 TACSTD2 NUP50 ATP6V0D2 OGA NUP155 PTN LOXL1 DIPK1B ZNF316 FOSL1 CD40LG CDC23 ARHGAP45 TENT5B TRAT1 SUN2 NR5A2 CTSK IL15 VDAC2 GNAI1 FAM107A PLEKHB2 THBS2 ASAH1 MBOAT2 H2AZ2 MMP2 PARVA ZNF302 UBR3 SMCO4 BCKDK TARS3 MT1A RPL21 ASCC1 NHERF2 NUDT2 LGALS2 HTRA3 PLTP PFKP SCNM1 SPMIP2 TIGD7 AREG COL6A2 MCL1 GALNT5 PSMD1 CASKIN2 HSPA12B NABP1 UBP1 RNF19A POLD4 CKLF PTPN18 CD37 DENND2D HMOX2 ATP6V1B2 TXNDC12 MCEMP1 ARPP19 B4GALT5 NFE2L3 PTK7 PRR14 EBI3 DDB2 CXCR6 SEC61B DPYD ANKRD22 PCGF2 SLC16A3 ESYT2 ARHGEF28 EDN1 HOATZ TULP3 HNRNPH3 COL6A3 NEDD4 H2BC13 UVRAG TGIF1 LTBP4 RABL6 WARS1 DYNC2LI1 SH3PXD2A TOPORS RPS10-NUDT3 SCEL ZBED3 KRABD4 SCAI PKM H2AC14 PTMA LPAR6 PPM1D ATF6B COL8A2 BTBD2 KLC1 IGFBP3 CYLD PLK2 GSK3A EFL1 SPNS2 CPD LTB PPFIBP1 PCDHGC3 DKK2 EXOC6B WFS1 SESN3 WASHC2A ATP5MC2 ISG20L2 CAV1 LDHA CAPN2 WAPL IL1RN LRIG1 INSR KRT5 ARHGEF37 SYT1 CHCHD7 RAB7A SMAGP IGSF3 CYRIA ARHGAP24 VMP1 CKAP5 H3C14 MZB1 C1S CIMIP1 S1PR3 MMP1 TYMP DDX39A BIRC3 TMEM176A RCC1L LRATD2 H3C8 GLUL PODXL HLA-DOB BNIP3 NSF YBX1 KLF6 SSR4 HLF ANK2 CLK1 DNASE1L3 SERPINB6 KBTBD2 NECAP1 EPB41L3 PROCR TAF5L TM9SF2 MANBAL SPRY2 HLA-DQA1 SEMA3E SRSF3 GOLM1 SFT2D1 ANAPC5 DNMBP ZNF385B EMP3 RGCC PREX2 TSR3 PDCD1LG2 IRF1 DCXR FSTL3 PPP1R15A PI15 CSF3 AKAP1 RIN3 ARGLU1 S100A8 MOB1B CPQ ERRFI1 CTCF AQP4 ACKR1 LRRC49 NECAB1 CA4 ZNF585B DENND1A DUSP1 FNBP1 TBL1XR1 GP1BA MCTP2 PLS1 CERS5 MORF4L1 SEC11C SERPINF1 FAM107B TSPAN12 BRD3 AREL1 ECSCR PTH1R PTK2B NDC80 SLC44A1 FAXDC2 MFAP4 SIGLEC9 CD300C PCDHGA9 RUVBL2 CTAGE8 ERBB3 GPSM1 TMEM14B PIAS1 MIDEAS NKAPD1 SH2D1B LOXL2 TSPAN13 CD55 TMEM106C ASPHD2 MACF1 DCN AK6 TJP2 CHRDL1 HAPLN3 EIF4EBP1 SERPINF2 ATP10D ATRN GRIA1 UPP1 CDIP1 ACOT7 RAB43 CCL4L2 PDZD8 ATP6AP1 EMP2 MSLN MIER1 PGAP4 LGI3 LACC1 LRRC32 OAS1 TIMM8A CCDC88C TCF4 KLHL23 BNIP3L EFHB NTN4 PAPSS2 KAT2B NKX3-1 PLS3 CCL18 LDLR TMPRSS2 MPRIP PRSS8 SLK TRIM25 LGALS3 RANBP3L B3GNT5 COL4A5 SPP1 P2RY10 SERPINE2 SEMA5A HBP1 BTG1 UQCC4 ARHGAP44 LRP2BP VCP OXR1 RNF13 SQOR ETV1 CEACAM6 SLC4A4 LRRC25 TIMP1 CDC42 ABCC9 ZNF24 RAB3GAP2 DMPK CSTF3 HDLBP TNFAIP2 H3C2 MAGI1 SIGLEC8 CDC42SE1 DDX21 MTFR1 PHACTR1 NYNRIN ZNF597 KANSL1 RND1 NEGR1 ADH1B BANK1 SPIN1 CHI3L1 MIA3 ADIRF PIK3C2A KIT ACTN1 KIAA0232 TOR1AIP1 ARL6 ANAPC16 RSPO2 SMARCC2 PATJ CD151 ARHGAP29 TGFBR2 APP ACP5 GAREM1 SNX30 ECI2 GRAMD1C THBS4 DGKG STAC NME2 EIF6 C1orf115 RPS6 HECTD4 RTN3 RASSF4 SNAPC2 SPTBN1 UGDH PSTPIP2 RABIF SCRN1 FMNL1 MIDN FLI1 SLC39A1 SCGB3A2 UBE4A SDS PHF23 CLEC3B ANXA4 PHB2 NEO1 SMAD1 SMOC2 PSMC1 STXBP6 NCF1 PDE4DIP H3C11 MX2 FBXO3 MRFAP1 LY75 ZNF75A ADGRL2 CD40 CAT AOC3 PPIF RGP1 WIPF1 RNF149 NCK1 C1orf116 GNB1 KCNJ10 ZNG1A PUS7L TM7SF3 BCL3 PGR PTPRCAP GABARAP ZNF32 ABCC3 PNN SP110 TIAM1 MAL2 ACADVL VAMP8 PIP4K2C COL5A2 ACSL5 UBN2 RPL35A PRG4 DCDC2 HCST LAMTOR1 MDH1 ZNF831 ITGA4 AFF4 RNASEL B3GNT9 COL6A1 SDSL NDE1 SLIT2 BRWD3 NAGK ITGB8 LY9 FZD6 PLD1 EPS8 AGR3 H3C13 CYFIP1 NFIX NR1H3 BLTP1 SH3RF1 SELE CYBB TJP1 HSPD1 EXOC6 SCAF8 SPIN4 PDCD7 PCOLCE CAST MEA1 BLZF1 PSAP PLEKHG2 INTS3 APAF1 ERG LYNX1 CAMK2N1 HNRNPM C1QA BCL2L2 PRDM6 PTGFRN COPS2 USO1 ARHGEF15 GLB1 JAK3 BDH2 CTTNBP2NL SMNDC1 OSBPL5 APPL2 WDCP NAGPA ZBTB35 LCK ABLIM3 SMIM14 JRKL HBS1L MYZAP FOXF2 FCGR3B PTP4A1 HS3ST3A1 SPTLC2 LIG1 PSMD8 MYO10 JUP TMEM179B CCND1 GRHPR UQCRC1 FN1 UBE2D4 CCL22 RHOQ PNRC1 PTGES EIF5A PCDHGB5 TMEM63B TBC1D17 EPB41L5 P2RY14 DDX23 CTSD TFPI GNA14 TM4SF1 ARHGAP26 COL1A2 PRPF39 KDM3B OR2A7 NBR1 PCDHGA10 PTGES3 KCNMA1 MAGI2 HSD3B7 SASH3 LGALS3BP CD79A EIF3F KAZN CILP CD2 LYPLA1 ATP2B4 F3 SDF2L1 ADA2 TTLL7 TAGLN2 ADAMDEC1 ACAD11 SLC44A2 POLR2H FAAH PTGDS GCH1 EDNRA HIGD1B FAM234A SLC38A5 PDE3B BOLA2 PDS5B CFL1 DEPDC5 ANGEL2 OR10AD1 PDLIM1 CD27 WIF1 CIAO2A RAB39A HYAL1 NR4A2 ZNF557 SYNM SKAP2 HPGD COX4I2 RPL18A EIF3L CXCR2 CSDE1 MYO5B GTF3C1 TRAPPC9 CXCL9 LGALS9 GSN GPM6A CLC ATP5MC3 MAF1 BTN3A1 RNF40 ABCA6 SFTPA1 TMEM178A WDFY4 STXBP5 HBB RO60 ENG FCER1A GPD1L DYRK3 PPP1R14A DPYSL2 C6orf132 CIMAP3 FADS2 TNFSF8 ATF7IP ZC3H6 MIS12 YWHAZ CILK1 TNFAIP1 ESAM RASSF8 CCL14 KLRF1 GPR3 VAMP5 TSPAN33 SRP54 CTSE MRPL10 MAP7D3 CISD3 NIP7 RASSF1 MAMDC2 ZNRF3 CAVIN2 AKAP12 EXOSC9 PNKD SHISA2 UBE2E1 FAM174B IGF1 MSL3 RBP4 DDX18 PPARD NDNF ADGRE1 CEP55 RPL17 MAGED2 TRIP10 THSD1 PGM3 SBSPON ROR1 DNAJB4 MLX FRMD6 CCR6 RAN NECAB3 TRIM24 IRF2BPL PTPRF CLDN18 OSR2 PYCARD LIFR ARRDC2 SLC1A3 NAAA SERPINB8 GRIPAP1 NPR3 PRMT2IP SULT1C4 ADGRF5 RABEP2 NR4A1 BCAM ZNF518B SLN CXCL3 DLG5 ADAMTS8 AGO2 HNRNPK RPS6KA2 MRC1 LAMTOR5 COBL EMILIN2 ST6GALNAC5 FLNB DUSP6 CCNT2 BTK BTBD3 NFATC3 GALNT2 GPX3 CTDSPL EPPK1 MT1H CALU KIF11 NCSTN FAM13B VPS50 TSPAN7 LIMD2 EIF5 CTNND1 FYB1 CCL20 BTNL9 UPK3B FOS SF3B2 THAP2 TFEC PLRG1 EFEMP1 APOE HYOU1 MLF1 KARS1 EIF3M CNPY2 MT1X VNN2 GPX4 HCK HSDL2 ASPM DACH1 DPP9 PP2D1 KLHL6 CTPS2 UBD JKAMP ST6GALNAC3 GAA CYSTM1 SSH3 HLA-DQB2 MMP9 ARHGEF17 SEMA7A SLFN12L OAT PEX26 LAMC3 CARMIL2 BRMS1L SOX7 EEF1G RIMKLA FCN3 TLE3 HBA2 MAP4K4 FHL5 NAA38 RARA NAB2 NOCT ESYT1 RAB27B ADGRG6 MVB12B IER2 UTP14C FAM43A ETS1 RGS10 FZD5 HYPK TOR1AIP2 TMEM86A S100A12 NUB1 MYL12B EVI2B FAM20B TGFBR3 SCNN1G AP3M1 NEBL TXNDC9 H3-3A ITPRID2 TNFRSF10D ARPIN-AP3S2 PLK1 PPTC7 TEK ZNF106 TBPL1 ANOS1 SNX5 PGC PTAFR DLAT H2AC11 TUBA1A PTPRG MAML3 MKNK2 OLFML1
